Gene lists read by software from the paper's tables and supplementary files (Rummagene). Names were converted to human gene symbols, whatever the organism studied; row order is not kept.

Genes (40): ANO6, CALM1, PMP22, PTPN6, NCK1, HSPA1A, CASK, ARRB2, GRB2, PPIP5K1, TRIM21, ITGB2, NOS1, TUBB, CD44, PANX1, ABL1, PI4KA, EFNB3, DEFA1, CYFIP1, HSP90AB1, LAMA3, ACTN4, TM9SF1, MPP3, TPR, HSPA8, CD14, PYCARD, DNM1, NME2, P2RX4, SVIL, MYH9, MYO5A, GRK3, PRKCG, PTPRB, ACTB
Column: fnmol-12-00183.nxml--Gene
Caption: More than 50 proteins have been identified to physically interact with the P2X7 receptor (**Table 1**)  Published P2X7 interaction partners (adapted from http://www.p2x7.co.uk)ABL1ACTB∗ACTN4∗ANO6ARRB2BgnCALM1∗CASKCav1/3CD14CD44CLTA/B/C/DCYFIP1DEFA1DNM1EFNB3EMP1/2/3FynGRB2GRK3HSP90AB1∗HSPA1A∗HSPA8∗ITGB2LAMA3MPP3MYH9∗MyD88MYL12A/B∗MYO5ANCK1NLRP2/3NME2NOS1P2RX4PANX1PI4KAPPIP5K1PMP22PRKCGPTPN6PTPRBPYCARDSncaSVILTlr2/4TM9SF1TPRTRIM21∗TUBB∗

Paper: PMC6693442
